Paper: PMC8742402
Source: Rummagene, which extracts columns of genes from supplementary tables. Genes are given as human symbols even where the study used another organism, and not in the table's order.

Column: 13000_2021_Article_1183.nxml--Antibody
Caption: formalin-fixed paraffin embedded sections from representative tumor blocks and the antibodies listed in Table **1**  List of immunohistochemical antibodies used in diagnosisARCD56CD99CK-Panchromogranin AdesminEMAFLI1E-cadherinNSEsynaptophysinvimentinCD117CK20CK5/6ERGHHF35Melan-AmyogeninNKX2.2P63S-100TTF-1WT1Ki-67
Genes (13): AR, CD99, DES, ENO2, ERG, FLI1, KIT, MYOG, NCAM1, NKX2-2, SYP, VIM, WT1
